Paper: PMC6839572
Source: Rummagene, which extracts columns of genes from supplementary tables. Genes are given as human symbols even where the study used another organism, and not in the table's order.

Column: ott-12-9085.nxml--Gene
Caption: were first reported in lymphoma. Detailed information on the gene mutated is provided in **Table 1**  Gene Mutations Revealed By Next-Generation Sequencing (NGS)TBL1XR1CD79BIGLL5ZMYM3MYD88TMSB4XPIM1exon 1 c.T347C L116P*exon 253 c.G55088C G18363A*BTKNRXN3CUX1CSMD1
Genes (11): BTK, CD79B, CSMD1, CUX1, IGLL5, MYD88, NRXN3, PIM1, TBL1XR1, TMSB4X, ZMYM3
